Paper: PMC8654537
Source: Rummagene, which extracts columns of genes from supplementary tables. Genes are given as human symbols even where the study used another organism, and not in the table's order.

Column: DM2021-8177705.nxml--Gene_name
Caption: and the data was analyzed by the SDS software. RT-PCR primers are shown in **Table 1**  RT-PCR primersBaxBcl-2Sirt1SOD1SOD2P53ROCK1ROCK2GAPDH
Genes (7): SOD1, ROCK1, BCL2, SOD2, TP53, GAPDH, ROCK2
